Paper: PMC11846830
Gene lists read by software from the paper's tables and supplementary files (Rummagene). Names were converted to human gene symbols, whatever the organism studied; row order is not kept.

Column: 44192_2025_Article_128.nxml-Table_2-PDB_ID
Genes (25): INS, CSF3, RBBP8, PATJ, UBB, KLRK1, SKA2, MDM2, UBAP1, UBC, BRMS1, NUP58, IKBKG, MLLT10, MSL1, VCL, STIM1, RAC1, TLR3, CALM2, JUN, IL2, DPY30, COPS5, CCM2

Column: 44192_2025_128_MOESM8_ESM.xlsx-hsv_proteins_interaction_times-Human_protein
Genes (281): BTK, LTV1, MYO10, SGTA, BECN2, SACS, NR3C1, CEBPB, MYOM1, SKA2, INPPL1, RNF31, NCBP2, NDEL1, PLEK, PRC1, COG4, NR4A1, CDK9, COPS6, NSUN4, IST1, PYGO1, RAD18, MIEF1, PATJ, CDC42, CTDP1, RIOK2, DEAF1, MYCBP, DMD, RAB25, PMEL, PTK2, TLE1, TCF12, BST2, DPY30, TERF2, CD38, DGUOK, PDE2A, SYCP1, TAF11, CHMP6, GHR, GNB1, STX17, JUN, TFAM, MAFA, SCOC, UQCRC2, IL2RG, GMNC, CENPB, KLRK1, UPP1, PALS1, ARL1, NCOR2, RORC, NOVA2, BTBD6, FCER2, DCC, PPIA, RAB1B, INS, CCM2, PELO, CSN2, IPO4, RGS16, FXN, C1QBP, SKA3, DCP1A, PSMD7, RFXAP, HVCN1, TDRD5, VPS51, COPS7A, MEF2A, EZH2, IL2RB, APEX1, NLRP1, MLLT10, BAX, RTF1, BCAP29, STK3, OBSCN, BAG6, PSME1, BRPF1, IL6R, IL7R, CDC16, MTOR, BRD2, BMP2, LIN9, TP73, IKBKB, AKT3, FOSB, SNX16, JAK2, SCN2A, HNRNPC, RIGI, TAF5, EMSY, MYC, BRCA1, HIP1, CASP8, STK4, GCC2, JAK3, STX6, APBA1, C4BPA, KDM1A, BCAP31, EPHA8, ARNT, MCL1, KCNQ1, MBD2, CALM1, ID2, TAF6, MX1, SFTPD, MSL1, PBRM1, HCN4, HJV, LMNB1, DDX41, COPS5, BRK1, MMAB, PPIH, ROCK1, UBE2C, SRA1, MAPK8IP3, UBC, RWDD3, IL21R, PEX19, AIMP1, MOB1A, CLCN5, VPS35, CREB1, SPAG9, ATF2, ATF4, HSPA9, PLCG1, MDM2, SLC26A3, RAB5C, CENPA, PEX3, PRPF19, TACC3, UBB, TARBP2, BCR, UNG, IFIT1, CLK3, HUWE1, ANXA2, MYH9, TAL1, GLTP, RAB8A, GPS2, TRAF2, AZI2, KIF5B, CNOT9, BNIP3, BRD1, CDX1, ENAH, TBK1, PSMD6, XPO1, STAT1, CYTH3, PSMD8, LIN52, AIF1L, UBAP1, RUNX1T1, CEP57, TNIP2, BIRC5, NUP54, HDAC2, ATOX1, VIPR2, VAMP2, RAB7A, CHMP3, PLEC, TAF4, TGFB1, IL2, ABI2, TIGIT, MAX, CSF3R, TAF1, USH1C, BARD1, RAC1, ABCC8, EPHA1, DMRT1, RBBP8, AFF4, PPP1R12A, CHFR, PTPRN, HEY1, VCL, BRMS1, SPAG1, RAB4A, LAMP2, CSF3, CNGA3, RAB6A, GSK3B, TRAF1, PARP1, GGA3, NUP58, CALM2, CEP55, XIAP, TSC1, UCHL1, SKA1, STRN3, CENPS, MAVS, ACMSD, WASF1, VRK1, CSF1, CNTF, NCOR1, ING4, TLR3, DAXX, LCN2, APC, SPTA1, SAA1, LTC4S, STIM1, OPTN, SF3A3, LPXN, PLCG2, EEF1G, IKBKG, RAMP2, ASH2L

Column: 44192_2025_128_MOESM8_ESM.xlsx-cmv_proteins_and_interaction_ti-Human_protein
Genes (107): BRMS1, PMEL, UBAP1, MARK2, JUN, UCHL5, BECN1, ACTB, PATJ, VCL, PDK4, SPART, NR1H4, RAD52, LSP1, RORC, KCNH1, AHSP, PTPRE, GPS2, TRIM24, TREM1, AMPD2, PLCG2, FLNA, MLLT10, STIM1, POF1B, SNX5, HNRNPC, MTAP, TLR3, RAC2, FBXL5, IL2, ARHGAP45, DDX3X, EPHA2, GSTA4, RBBP8, TNKS, EMC7, PHC3, ING5, SCN4B, UBC, CALM2, CCND2, BUB1, CTSA, RNF31, MAVS, TP53, MT-CO2, DCT, SKA2, RAD9A, CALR, COPS5, IGK, ALK, PTK2B, IL2RG, UXS1, DPY30, IKBKG, BMP2, JAK3, CSF3, KLRK1, XPC, SUPT5H, SLIT2, MDM2, WT1, RB1, RPP25, MSL1, LCN2, HDAC4, NR1H2, SNRPD3, HJURP, MSL2, IRS2, INS, UBB, NCOR2, N4BP2, MICB, AZGP1, CLINT1, MUC1, GIPR, VIPR1, TP73, CD33, AFP, ERBB2, NUP58, RAC1, TERT, CCM2, LYRM4, RBL1, SF3A1, GLRA2

Column: 44192_2025_128_MOESM8_ESM.xlsx-ebv_proteins_and_interaction_ti-Human_protein
Genes (291): C1QBP, CENPS, IKBKB, TACC3, PTPRN, TIMM10, PSMD3, ATF4, PSMD1, PSMD7, ROGDI, ING4, JUND, AKT3, COPS5, MSL1, BRD2, RAB8A, IL15, BAD, UBB, RIOK2, NPTN, TNNT2, TARBP2, RAB25, ING5, APOC1, TOB1, RUNX1T1, FCHO2, PEX19, CPLX1, CNBP, SCN4B, ABI2, UBE2N, OBSCN, IKBKG, TGFB1, MAPT, TNNI3, TNNC1, MYH9, RAB10, XPC, CNOT1, AP2B1, IST1, MSL2, HES1, NDEL1, OPTN, NUP54, UBC, TBK1, PTK2B, STAT1, LMNB1, BCAP29, ARL1, UQCR11, BECN2, PRPF19, HGS, STX6, RWDD3, PPP1R12A, BECN1, SCOC, OBSL1, STIM1, DMPK, NR4A1, LAMA5, MTOR, MRS2, UCHL5, AZIN1, VAMP8, IGK, CD4, MLLT10, CCM2, JMJD7, CRBN, MYO10, MCIDAS, PEX3, NR5A2, PLK4, NSUN4, UBE2I, ABL1, EPHA8, CETN2, BCAS2, NUP58, ABCC8, HSPA9, HNRNPC, MAX, FANCM, BRMS1, C4BPA, BAX, JUN, PSME1, IGLL1, RTF1, MYC, CDK9, GLP1R, UBL4A, MAFA, SKA1, SKA3, SCN2A, TRAF2, OLR1, TPT1, KCNQ4, MAPK8IP3, HIP1, ULK3, NDRG2, INS, GCC2, RGS16, PAXX, RAC1, CENPB, SCN5A, FGFR3, ROCK1, BLM, BCL2, CALM2, WASF1, BRK1, TRAF1, HEBP2, STX17, ELAVL1, ELOA, BID, FADD, XRCC4, GIPR, FOSB, KIF2A, ETV6, GSK3B, VAMP2, GGA3, CEBPB, CSN2, RBM8A, BMAL1, NFS1, ASF1B, PSMD6, IL2, BCAP31, CHMP6, IL7R, ALPK1, TDRD5, CNTF, LAMB1, HUWE1, MIS12, INSR, NCOR2, CASP7, KAT8, IPO4, FAF1, PRC1, DPY30, EEF1G, KCNQ1, TAF6, EGLN1, SPART, LMO2, PDCD6, CENPA, TNIP2, NDOR1, SPAST, ELOC, IL2RB, TLE1, PUF60, NAAA, BST2, RBBP4, SFTPD, IL21R, MBD2, PSMD8, EEA1, CD1D, CHMP3, TSC1, STK4, CD33, KPNB1, MEF2A, HDAC4, ID2, ARF6, CD1A, ANK1, BBC3, RAB6A, BAK1, CNGA3, NOVA2, DDX6, CALM1, CDT1, SPAG9, BUB1, TREM1, MIEF1, TBX5, CSF1, STRN3, CREB1, VCL, CUTA, BPTF, ACBD3, PMF1, TSNAX, SF3A3, NOL3, PPARG, KLRK1, FOS, XIAP, AZI2, RNF8, CEP55, ATF2, NR4A2, MOB1A, SKA2, SNX16, GMNC, TP53, MYCBP, BCR, FCER2, LPXN, MYL6B, PSIP1, SAV1, RAB7A, ENAH, UBAP1, HFE, IMPA2, CNOT9, UQCR10, STK3, GGA1, MDM2, KIF5B, VPS25, DAXX, RBBP8, CSF3, NGB, TFRC, LAMC1, MCL1, PATJ, FLNA, PDIA6, COG4, ABCG8, TLR3, PLEC, TAL1, CD1B, CYTH3, APC, TERF2

Column: 44192_2025_128_MOESM8_ESM.xlsx-h5n1_proteins_and_interaction_t-Human_protein
Genes (330): DPY30, IL2, MYCBP, IL15, ARL1, RAB4A, COPS8, VIPR2, STK4, APOC1, SGO1, CHMP6, BAX, SGTA, TAL1, PELO, TRAF1, HIP1R, ASF1A, TACC3, CASP8, MTOR, ING5, CDK12, SRA1, COPS5, QPCT, TTBK1, UQCR11, PLK4, MYO10, CNTF, MYH9, PLCB3, MRS2, SPTA1, ABCC8, KIF2C, BIRC3, RGS16, PLEC, HPGDS, CALM1, DSN1, BECN2, EEA1, HUWE1, XPC, TOB1, CNOT9, ANK1, ACAA1, ABL1, BPTF, GIPR, NR4A1, DAXX, PLK1, OPTN, TRIM24, CDC42, STK40, UBC, ASH2L, AADAT, RAMP1, LAMP2, CAMP, MCL1, CSN2, AGO2, HEY1, GPS2, CEBPB, MSL2, NPTN, XRCC4, NDEL1, TLE1, PSMD6, SF3A1, SPHK1, GSK3B, NOD1, EEF1G, CRBN, BLM, NR1H4, C4BPA, PTK2B, RPAP3, RRAGC, BAK1, MSL1, KIF2A, COPS6, IKBKG, CIP2A, ETS1, NCOR2, PEX3, EPHA2, TPST2, RWDD3, SYCP1, VCL, UPP1, SKA2, DCP1A, SFTPD, GRB7, RAB1B, NTRK1, TFRC, ING4, BCAP29, APC, NOL3, HSPA9, PHC3, TNNC1, USH1C, NUP58, IL4R, PSMD7, KCNQ1, ELOC, CD38, GNB1, BMP2, RAB25, GGA3, TLR3, MRC2, MLLT10, BAZ1A, TIMM10, APLP2, BRD4, CLCN5, LYRM4, RNF31, LDLR, TSC1, CDK13, HMOX1, EPOR, AXIN1, RAC1, BRMS1, IPO4, PDE4D, HNRNPC, CNBP, INS, NSL1, BST2, HDAC2, RBM7, RORC, ELOA, ARF6, STK3, ID2, RUNX1T1, IHH, HIP1, PSIP1, CHP2, EED, CCR9, NSUN4, PDIA6, CDX1, CYTH3, TRAF2, KAT2A, GNAI2, NOVA2, TSNAX, PLCG1, PRPF19, ERP29, JAK3, PSMD8, RAB7A, CDC5L, APBB1, RTF1, TERF2, TPST1, UCHL5, HVCN1, NUTF2, PARVA, CPSF4, BIRC5, BMAL1, ARNT, LIN9, DCAF1, AKT3, RAB8A, HDAC4, NUP54, FOS, GLP1R, HMOX2, VAMP2, CTDP1, STIM1, GFAP, SPAG1, VTA1, CCM2, TAF1, DDR2, UBE2B, ENAH, TFAM, INSR, NR4A2, PSMD3, PRPF31, ATF4, ULK3, RAB10, LPXN, NMRK1, SPAG9, GNAO1, XIAP, BARD1, BCL9, RNF8, ROGDI, JUN, LTV1, BCAP31, ERBB2, CBX3, BRD3, GCC2, PUF60, GHR, VAV1, CHIA, KAT8, ABCG8, MYC, CHP1, NDRG2, UBE2N, ATG5, NR5A2, NFS1, CSF3, SET, ATF2, EPHA1, ROCK1, MDM2, LAMB1, OXSR1, TNIP2, REV1, TBK1, DMRT1, CALM2, SAV1, RAB6A, BRD1, SCN2A, LIN54, LTC4S, TP73, SRP72, CENPB, ACBD3, AZI2, EGFR, C1QBP, UBB, PEX19, GBP1, BROX, BUB1, UNG, CETN2, PTGES, UBAP1, PDE9A, SMAD2, RAMP2, EEF1B2, PNMT, MYL6B, KLRK1, ESR1, PMEL, PATJ, MEF2B, NR1H2, PPP1R12A, LMNB1, BRK1, DNM1L, CD4, NFYA, IST1, TARBP2, TIMM9, KAT2B, IL2RB, BCL2, CEP55, G3BP1, APEX1, KIF5B, MITD1, GINS3, CREB1, CDT1, EPHB2, RBBP8, SCN5A, SPAST, CD247, NR3C1, NCBP2

Column: 44192_2025_128_MOESM8_ESM.xlsx-h1n1_proteins_and_interaction_t-Human_protein
Genes (333): MALT1, ULK3, MAFA, CSF3, CBX3, IST1, CPSF4, SF3A1, OPTN, C1QBP, BIRC5, GP1BA, COPS8, IL15, NR1D1, PGAM5, XIAP, CCM2, LIN52, HIP1, TBK1, TOB1, PROC, UBAP1, NCBP2, CDT1, LPXN, SAA1, PDPK1, DCUN1D4, SMARCB1, IL2, FICD, TNIP2, NDEL1, UNG, NR1H4, ESR1, SET, CENPA, SGO1, SPHK1, EGFR, SCOC, MAVS, GGA3, CALCR, SKA2, LIN54, NUP58, GHR, SF3A3, GIPR, LTC4S, PHC3, RAB10, ROGDI, RAC1, TSC1, NCOR2, NR4A1, NDRG2, UBC, ID2, CSN2, EPHA8, VRK1, KAT8, CALM1, STRN3, NDOR1, KIF2A, NQO2, HEY1, PMF1, NOD1, BRK1, TLR3, TP73, RNF8, GINS3, JUND, MBD2, G3BP1, NFS1, BRD2, DCUN1D1, MSL2, TRAF1, GLP1R, NPTN, VCL, RBBP8, HMOX2, ERBB2, PRPF31, BST2, ASH2L, U2AF2, PARVA, LCN2, BCR, KIF5B, RAB8A, ING5, MSL1, FOS, PTK2B, HUWE1, SKA1, XPC, BRDT, EPHA1, MYC, RBM7, ABI2, UPP1, INS, NTRK1, NR4A2, ATF2, CSF3R, CHD1, CNGA3, NSL1, BAX, CDC42, CD81, MTOR, PPARG, EEA1, RRAGC, UCK2, APLP2, AXIN1, GPS2, TRAF2, SMAD4, PELO, RORC, PDIA6, EPHA2, MRS2, GRB7, PATJ, CDC5L, LAMP2, CETN2, DAXX, DMRT1, SKA3, APC, TERF2, IL21R, GLTP, LMNB1, TAL1, BRD3, SGTA, FZR1, CEP55, MYH9, CIP2A, PLCG1, EGLN1, STK3, LDHA, CHP2, PRPF19, NOS2, QPCT, IL7R, ROCK1, KPNB1, CENPB, CNTF, PLK1, BRD4, TFAM, STK4, DPY30, CCL17, XRCC4, MAPK8IP3, BTBD6, KLRK1, APBB1, TFRC, BCAP29, XPO1, DSN1, ACBD3, UQCRC2, DMPK, SMAD2, CREB1, SPAG9, BLM, BCAP31, LTV1, SRP72, STIM1, BECN2, IL4R, NSUN4, ELOA, MIEF1, SFTPD, CENPC, TPX2, MYCBP, PTGES, ATF4, PEX19, FGFR3, N4BP2, PEX5, PSME1, DNM1L, ETS2, ARNT, UBE2N, MYL6B, DCAF1, JUN, AHSP, GMNC, RAD18, SF3B1, PSMD7, LIN9, FOSB, BCL2, RARA, IPO4, CYTH3, EED, BRMS1, ADARB1, PLCB3, COPS7A, CAMP, SAV1, SYCP1, CALM2, RAMP2, VAMP8, TIMM10, VAV1, PSMD6, CASP9, CEP85, ATG5, HVCN1, LYRM4, PLEC, MEF2A, HBB, KIF2C, CNOT9, HIP1R, KCNQ1, MCL1, GSK3B, C4BPA, EEF1G, SCN2A, TPST2, KAT2B, IHH, FMR1, HCN4, ASH1L, NR1H2, GNAO1, COPS5, HIRA, UBB, CHMP6, PLEK, NAGK, ING4, HEXB, PRC1, NGB, IKBKG, DDR2, ERBB3, MAPT, IKBKB, PPP1R12A, BPTF, ENY2, TARBP2, MBP, NUTF2, CDY2A, NBN, EMSY, USH1C, MX1, MLLT10, VAMP2, POLR2A, NR5A2, PSIP1, PLK4, MYO10, AZI2, TSN, JAK3, BRCA1, COG4, NUP54, MDM2, GCC2, DCK, SPAST, BIRC3, STX6, BMAL1, COPS6, TLE1, CEBPB, BUB1, PSMD3, RECQL5, PSMD8, KIF11, CD247, ACAA1, EPOR, ASAP3

Column: 44192_2025_128_MOESM8_ESM.xlsx-hiv_proteins_and_interaction_ti-Human_protein
Genes (819): HLTF, ARAP3, HIP1, PILRB, TARBP2, RFX7, TPST1, PPARG, RHOA, BIRC5, RHEB, TPX2, TFRC, GIPR, DMC1, DDIT4, KLRK1, DUS4L, PLRG1, SNX1, FGFR1, DMPK, ING4, FGFR3, PLK1, NCOR1, SYCP1, RRAGC, HVCN1, AFP, CCDC8, ALPK1, LIN54, UCK2, FGF8, JUN, NLRP1, SPAG1, SPOP, SKA1, IL15, IST1, CDC40, LCN2, MCIDAS, CHUK, KCTD9, PSMD8, ELOB, INPPL1, GLRA2, NR4A1, ESR2, PPP2R1A, BST2, WNK4, TSC1, CLIC4, NGF, PELO, HIF1A, SMAD2, DPP4, PAK1, ANAPC16, TOB1, CNGA3, MET, VRK1, TAL1, IL5RA, DCT, ASH2L, GBP1, ANXA2, RARA, CEP85, KITLG, MEF2B, TSN, SF3B1, SAA1, NPC1, TPT1, HGS, GFAP, MX2, MTOR, SRP72, FABP7, P4HA1, CDC42, BUB1B, PARP1, LYRM4, GGA3, BECN2, ARHGAP45, RORC, NR1H4, CFTR, MDM2, F13A1, EGLN1, CLYBL, PATJ, GGPS1, CLINT1, SF3A3, MYL3, PUF60, ACTN2, RPAP3, DDX6, GSTM1, PRPF31, TGFB1, SNX16, NDEL1, IPO4, DEAF1, GSPT2, CASP8, UIMC1, RXRA, CUL2, BMP2, KDM1A, MBD2, IL6R, UQCRC2, TNIP2, BPTF, BRD9, SPTLC2, VTA1, SGO1, RAMP2, CRBN, FCAR, SOCS4, CNTF, OPTN, NR4A2, LAMC1, OCRL, KNL1, GLP1R, ENY2, CBLB, HEXB, RAP1B, PDE4D, KIF2A, PPWD1, BCAP31, TLR3, IL7R, STRN3, CD8A, CSF2RA, MSL1, TBX5, RCC1, PBRM1, EPAS1, MAVS, SUMO1, RBBP8, ACAD8, CHMP3, BRMS1, HSPA9, XRCC4, BCR, WASF1, MOB1A, UBB, BRDT, ERP29, CCR9, CDC37, ANAPC5, FCHO2, IL18, STAT1, E2F1, IKBKB, CDC16, FOS, BLM, UNG, CDX1, SULT2A1, ATG5, ARNT, HNRNPC, RIOK2, STX17, PDE2A, PRORP, PSMD3, ANK1, CD1C, AFF4, CHMP6, POF1B, TIMM10, RUNX1T1, TAF12, ELMO1, ATOX1, TRAF1, PLCB3, CBR1, FKBP8, FKBP4, CASP6, USH1C, C5AR1, ARFGEF1, CAB39, RAB14, GINS4, BRD4, SUZ12, OPCML, NLRX1, RFXAP, COPS5, BAG6, AP2B1, PMEL, LIN9, RNH1, H2AZ1, ACADM, CALCR, TBK1, BRK1, AIMP1, FKBP5, HEBP2, MUC1, ANK3, NBN, UQCR10, VHL, MYH9, STK40, MAPT, CYGB, PDCD1, ASB9, KAT8, FMR1, APBA1, TNKS2, LMNB1, HEY1, CUL4B, DMRT1, VCL, DDR1, S100Z, SCN5A, RALB, PAK4, VTI1B, EYA2, SART3, NOL3, NBR1, IHH, SPAST, IMPA2, NTRK1, RYBP, TIMM9, CRTAM, KCTD5, SF3B2, CLOCK, NR0B1, HLA-F, APH1A, PTPRN, RRAGA, PEX3, BTBD6, BAK1, ASF1A, SNX5, NCOR2, PLEK, BCL6, EPHB2, LPXN, CDT1, CHP2, EP300, CSF3R, DNMT1, RECQL5, PSME1, CDC7, FADD, POLI, ACMSD, SKA3, PABPC1, CD247, EMC7, POLR2G, NCBP2, SPART, BECN1, TRAF6, ETS1, CREB1, HSPB6, TLE1, CD1B, CCND2, ALDH2, LIMK1, BRAF, CYTH3, MAFA, RNF8, CD1D, JUND, LIN52, NR1H2, PEX14, TEX14, ACBD3, AZI2, DCUN1D4, LATS1, RBL1, SCOC, TFDP1, RAB4A, FAS, BRCA1, CUL3, ASF1B, PSMD7, AMPD2, BCAP29, ATF2, CCL5, MAX, DDR2, AGO2, PTK2B, HBB, IRAK4, CENPB, XPC, RBM8A, RRM1, SF3A2, AKT3, NCBP1, RAB5C, ID2, LAMP2, TNNT2, PPIA, NDRG2, CSF3, LTV1, DPY30, LAMA5, FLNA, RAB1B, STAT6, KPNB1, IL2RB, BRD1, STK10, EMD, TAP2, MDC1, COLQ, DOT1L, ERCC4, UBL4A, APC, TBP, LMAN1, UPP1, MCL1, MTAP, IGLL1, GNAI1, CPLX1, STK4, STAM, MED1, WT1, IGK, RAN, ABL1, AZIN1, MX1, RIGI, BCL2, IL21R, CUL5, IFNA2, RAB6A, UBE2K, TERF1, TSNAX, FBXL5, TTK, ACTB, TRIM24, APOC1, ADARB1, PDGFB, NUP58, ABCG8, KLHL3, TUT7, NPTN, KCND3, BNIP3, TP73, STIM1, ACAA1, CEP57, TACC3, NXF1, INSR, ARL1, CDK6, PDIA6, ING5, MAPK8IP3, ZGPAT, PRC1, PLEC, NEDD8, DCUN1D1, TDRD5, CHP1, RAB7A, PTK2, RB1, NAAA, RAC1, MALT1, MITD1, DCK, AMT, EPHA2, MELK, SCN4B, PLK4, LSP1, CD4, BUB1, OBSCN, RAB5A, KIF2C, NUP54, RGS16, BROX, H2AC25, PDPK1, TIRAP, S100P, PTPA, ASH1L, JAK3, SET, VAMP8, KIF1A, C1QBP, COPS8, CENPA, TRPC3, SKP2, INS, NEK1, RAB32, HDAC4, OBSL1, RXRB, PTPRD, EPHA8, CD38, CSN2, NCOA5, CLIC1, UCHL1, NCOA2, LTC4S, TAF4, NOS2, DCP1A, FGFR4, ROGDI, BAZ1A, KLRD1, GNB1, NGB, RAB25, FMNL1, CD33, TNNI3, ABCC8, APBB1, JAK2, AIMP2, ANAPC13, APLP2, ATF4, NCS1, PCBP1, MCM2, EEF1G, GSK3B, CCNT1, LIMS2, PIGR, GCC2, EPHA7, HMOX1, HNMT, HDAC2, NMRK1, UBE2N, EZH2, CIP2A, NR1D1, BCL9, SYCP3, DDX3X, FYN, NRIP1, EPHA1, ESR1, CALM1, GMNC, MRS2, GHR, NFYA, SNRPD3, KCNU1, TNPO3, RAD52, MLLT10, PROC, DNM1L, CENPS, TP53, NSL1, PPP1R12A, SCN2A, PCSK9, VAMP2, ERBB3, LMO2, BIRC3, MBP, TNNC1, NR1H3, PRPF19, RIPK2, XPR1, NR1I2, EMSY, VWF, NDOR1, XCL1, OXSR1, RCOR1, EIF3J, VIPR1, RBPJ, PLCG1, TAF11, CDC5L, VIPR2, HIP1R, CASP7, EGFR, UBE2B, SPTA1, EED, DCC, COPS7A, CENPC, KAT2A, CEBPB, CAMP, RBM39, TNKS, GGA1, IL2RG, PIAS2, FOSB, VEGFC, ISG15, AIF1L, SPAG9, CALR, CDK9, TRAF2, HCK, SFTPD, MYCBP, JMJD7, SKA2, PSIP1, CDY2A, BAZ2B, ITSN1, VPS25, TFAM, RAB8A, UCHL5, DDI1, NR3C2, DCTN1, NCAM1, CETN2, TDRD7, NOVA2, KIF5B, KAT2B, CNOT1, MIEF1, PSMD1, NR3C1, CSF1, ELOA, HES1, PI4KB, STX6, CTLA4, ATP7A, UQCR11, CD86, BMPR2, DMD, DCAF1, UBE2I, MMAB, N4BP2, NOD1, PDCD6, SKIL, TAF1, RTF1, SNRPA, PIDD1, SLX4, FCER2, IGF1R, SGTA, DSN1, KIT, SOCS2, PYGO1, GPS2, TERF2, SNX9, NCOA1, BRD2, SUPT5H, BAX, PML, BCAS2, C4BPA, NNMT, POLK, KCNQ1, RBBP4, BRD3, SESN2, CTSA, TAF6, AZGP1, WNK1, UBA5, CHD1, BARD1, HJURP, DLX5, IFIT1, CD81, RAB10, RAD18, CPSF6, PMF1, CD1A, ARF6, CNBP, XIAP, PTGES, HUWE1, GMEB1, CDC27, MYOM1, TOM1, MSL2, UBC, PARVA, CCM2, HDAC5, FANCM, ETS2, LDHA, ULK3, VPS35, AXIN1, GP1BA, PDK4, STK3, MCPH1, CUL1, HFE, COG4, PPIH, PALS1, UBE2C, PNMT, SATB1, NONO, MYO10, HMOX2, CKAP5, CRK, RNF31, PSMD6, ETV6, PTPRC, EEA1, ACADS, FICD, PEX19, CBX3, FXN, SNRPD1, CLK3, IRF3, RAC2, GRB7, ABI2, EPOR, ROCK1, SAV1, NR0B2, CELF2, AHSP, ANK2, CHMP5, ALK, MEF2A, CECR2, RBP2, XPO1, KRIT1, NFS1, MT-CO2, SLIT2, TGS1, SF3A1, U2AF2, TERT, ELOC, IL2, ERBB2, COPS6, IRS2, CCL3, SLC26A3, RFX5, MRC2, DAXX, CEP55, H2AZ2, CADM1, BUD13, IKBKG, CDK2, NSUN4, PATL1, TIGIT, TDG, CDK1, MYC, CHCHD4, CTDP1, AADAT, GSTA4, UBAP1, BMAL1, CALM2, CNOT9, SPHK1, NR5A2, RPP25, MYL6B, LAMB1, BRPF1, APBA3, ENAH, RAB1A, ICAM1, TAF5, DDX41, LIMS1
